Paper: PMC8895452
Gene lists read by software from the paper's tables and supplementary files (Rummagene). Names were converted to human gene symbols, whatever the organism studied; row order is not kept.

Column: MOL2-16-1091-s001.docx-0-Target
Caption: more putative synergistic interaction partners of OTX008 could be identified (Fig. S9 and Table **S1**)  Table S1. Overview of drug targets with ≥ 1 hit  Click here for additional data file
Genes (41): TUBB, COMT, MAP2K1, FLT4, RRM1, POLD1, RET, JAK2, ERBB2, PLK4, MET, HIF1A, CYP1A1, CYP19A1, KDR, RRM2B, FGFR1, CSK, CYP1B1, JAK3, POLA1, FLT1, FGFR2, BRAF, EGFR, FGFR3, ALK, FGFR4, JAK1, CSF1, FLT3, PDGFRB, INSR, RRM2, ERBB4, DDR2, POLE, KIT, RAF1, PDGFRA, CSF1R
